Paper: PMC11097442
Gene lists read by software from the paper's tables and supplementary files (Rummagene). Names were converted to human gene symbols, whatever the organism studied; row order is not kept.

Column: 41065_2024_Article_322.nxml-Table_3-Gene_symbol
Genes (10): AKT1 BCL2 CASP3 IL1B IL6 NFKB1 PPARG PPARGC1A STAT3 TNF
